Paper: PMC2266794
Source: Rummagene, which extracts columns of genes from supplementary tables. Genes are given as human symbols even where the study used another organism, and not in the table's order.

Column: pone.0001803.s005.xls-TRI-for-333gene-wo-synonym-Unnamed_0
Caption: 333 of the HRG-regulated genes. The 208 genes possess predicted TFBSs for 117 TFs (**Table S2**)  The list of predicted transcription factors for HRG-induced up- and down-regulated genes(0.02 MB XLS)  Click here for additional data file
Genes (116): AHR ARID5B ARNT ATF2 ATF6 BACH1 BACH2 BPTF CEBPA CEBPB CREB1 CUX1 DDIT3 E2F1 E2F2 E2F3 E2F4 E2F5 EGR1 EGR2 EGR3 ELK1 EP300 ESR1 FOS FOSL1 FOXC1 FOXD1 FOXD3 FOXF2 FOXI1 FOXJ2 FOXL1 FOXO1 FOXO3 FOXO3B FOXO4 GATA1 GATA2 GATA3 HLF HNF1A HNF4A HOXA9 HSF1 HSF2 IRF1 IRF7 JUN JUNB JUND LHX3 LMO2 MAX MEF2A MEIS1 MYB MYC MZF1 NFATC1 NFATC2 NFATC3 NFATC4 NFE2 NFE2L1 NFIC NFKB1 NFYA NFYB NKX2-2 NKX3-1 NKX6-1 NR2F1 NR2F2 NR3C1 NR6A1 PAX2 PAX5 PAX6 PBX1 POU2F1 POU2F2 POU3F1 POU3F2 RELA RFX1 RORA RREB1 SOX9 SREBF1 SRF SRY STAT1 STAT2 STAT3 STAT4 STAT5A STAT5B STAT6 TAL1 TBP TCF4 TF TFAP2A TFAP2C TFAP4 TOPORS TP53 USF1 VSX2 XBP1 YY1 ZBTB18 ZBTB6 ZEB1 ZIC2

Column: pone.0001803.s004.xls-SupplTable1-Unnamed_1
Caption: genes were identified as being up- and down-regulated, respectively, following HRG treatment of cells (**Table S1**)  HRG-induced up- and down-regulated genes identified from integrated H3K9 acetylation and RNA mapping data(0.07 MB XLS)  Click here for additional data file
Genes (302): ABCC1 ABCE1 ABCF2 ABHD13 ACAA2 ACTN1 ADAM9 AEN AGPAT5 AGRP AHR ALOXE3 AMD1 AP1S3 APOA1 AQP3 ARAP2 AREG ARHGAP12 ARID3B ARK2N ARMC7 ATG16L1 ATXN2L AVPI1 BATF BAZ1A BCL2L12 BCL9L BHLHE40 BMERB1 C11orf58 C3orf52 C5AR2 CASP4 CASP7 CCDC83 CCDC85B CCDC86 CCN1 CD2BP2 CEMIP2 CENPQ CHCHD6 CHUK CIB1 CLCF1 CLDN7 CLNS1A COA4 COX5A CPEB2 CPEB4 CRADD CRELD1 CSGALNACT2 CSRNP1 CTSV DCAF4 DCUN1D5 DDX21 DDX47 DDX50 DKC1 DKK1 DLGAP4 DNAJA2 DNAJA3 DNMBP DOHH DPH3 DPM3 DUS4L DUSP5 EDN1 EGLN3 EGR1 EGR2 EGR3 EHD1 EIF1 EIF2B2 EIF2S2 EIF3J EIF4E EIF6 EMC4 EMD ENC1 ERO1A ERRFI1 ESS2 ETS2 F2RL1 FABP5 FADS1 FERMT2 FHL2 FLOT1 FNDC3A FRMD8 FSD1L FURIN GCNT1 GEM GLTP GPAT3 GPATCH2L GPR87 GPRC5A GRK2 GRPEL1 GTPBP4 HAUS2 HBEGF HCFC1R1 HIF1A HMGCR HOMER1 HSPE1 HTATIP2 IER2 IER5L IGSF6 IL1RAP ING2 INHBA INO80E IPO4 IPPK ISG20 ITGA2 JMJD6 JOSD1 JPT1 KCNK1 KCNMB1 KDM6B KLC1 KLF10 KLF16 KLF6 KTN1 LAMC2 LCMT2 LHX1 LIF LPIN1 LRP10 LRR1 LXN MAP2K3 MAP6D1 MEAK7 MEX3C MIMS1 MOB3C MRPL23 MRPS23 MSANTD3 MTRR MYC MYO1E NACC1 NDUFA12 NDUFC2 NF2 NFIL3 NIP7 NIPA2 NIPAL1 NME1 NME5 NOCT NOL6 NR2C2AP NR4A1 NR4A3 NT5C NT5DC3 NTMT1 NUFIP1 NUP35 NUP98 OR1D4 OR1D5 OR1E1 OXTR PANX1 PAWR PDLIM5 PDLIM7 PFKP PGAP6 PHB1 PHKA1 PHLDA1 PHLDA2 PI4K2A PITPNB PLAUR PLSCR1 PMEPA1 PMM2 POLR1D POLR2G POP1 PPRC1 PRKCI PRMT5 PRR15L PRSS22 PTHLH PTRH2 PVR PXN PYGB RAB2B RARA RASD1 RASEF RBMS1 RBMX2 RHOG RITA1 RND3 RPL36A RPS6KA3 RRP12 RRS1 RTRAF RXYLT1 S100A11 SCO1 SDHD SEC14L2 SELENOK SEMA4B SERPINB8 SERPINH1 SFTA2 SGCB SGPP2 SHB SINHCAF SIRT5 SLC10A3 SLC25A25 SLC25A32 SLIRP SMAD3 SNX6 SOCS6 SOX9 SPATA13 SPHK1 SPRED2 SRFBP1 SS18 SSBP1 SSR4 ST3GAL1 STK38L STX3 SULT2B1 SUSD6 TAF10 TDG THBD TIMM22 TIMM8A TLNRD1 TMEM147 TMEM230 TMEM256 TNFRSF11B TNFRSF12A TNFRSF21 TOMM34 TOMM40 TRA2B TRIB1 TSC22D2 TUBB3 TXNDC17 UBE2E3 UCHL3 UEVLD VCL VPS37B WDR1 WDR4 WDR82 WSB2 XPO6 YIPF6 ZBTB43 ZNF26 ZNHIT1 ZP3 ZSWIM6 ZYX

Column: pone.0001803.s006.xls-Sheet1-Unnamed_3
Caption: MAPK-regulated TFs. Of these, 5 TFs involved in the MAPK pathway possessed small p-values (**Table S3**)  The list of predicted transcription factors with relatively small p-values for HRG- and E2-induced genes.(0.02 MB XLS)  Click here for additional data file
Genes (23): AHR ARNT ATF2 BACH2 CEBPB CREB1 E2F1 E2F2 E2F3 E2F4 E2F5 EGR1 EP300 FOXF2 FOXO4 MZF1 NFATC1 NFATC2 NFATC3 NFATC4 NFKB1 PAX5 SRF
